Paper: PMC9859626
Source: Rummagene, which extracts columns of genes from supplementary tables. Genes are given as human symbols even where the study used another organism, and not in the table's order.

Column: Table4.xlsx-Sheet1-Unnamed_6; fgene-13-1118183.nxml--Gene_Symbol
Caption: Click here for additional data file
Genes (64): TET2 EWSR1 FGFR3 TP53 ATR PDGFRB BRAF SMAD4 JAK2 NOTCH1 APC TBX3 PIK3CA MPL MET CREBBP RET EGFR SMAD3 CTNNB1 ERBB4 FLT4 PDGFRA MAPK1 CHD4 MLH3 KIF1B MLH1 FGFR4 ROS1 BCL2 MYC SETD2 ABL1 IDH1 PTPRD NRAS GNRHR CDK4 RUNX1T1 KRAS WT1 JAK3 ALK FLT1 SMC1A FGFR2 SLC4A1 BCR NF2 ATM MTOR PTEN ARID5B DDR1 NF1 MEN1 FLT3 TSC2 AKT1 RB1 BCL6 CDKN2A EP300

Column: Table5.xlsx-Sheet1-Unnamed_6
Caption: Click here for additional data file
Genes (23): IDH1 NTRK3 KIT ESR1 SRSF2 U2AF1 PDGFRA FGFR3 PIK3CA EZH2 EGFR FOXL2 ATM ACVR2A MTOR IDH2 BRAF ASXL1 AKT1 PTEN NRAS HRAS ERBB2

Column: Table2.xlsx-Sheet1-Unnamed_5
Caption: Click here for additional data file
Genes (688): MCHR1 WDR91 FOXN4 DAO SATL1 DNAJB11 TNRC6C SPIC EPHA8 SNRNP200 SLC1A6 OR4X2 PLPPR2 FBXO43 ABCA12 TTLL12 SARDH PIK3CG VWF CNTNAP1 ZNF3 OR5B12 CFHR4 ACACB CNIH3 PNMA8A PIGO GHRHR SLC35G3 ADGRA3 CYP4F8 PPEF2 TMEM196 CERS6 KRTAP10-5 C3 UGT2B15 CYLD TUBG1 NDUFV2 EPYC KIF17 DGKZ CALCOCO2 ZFP82 HSDL2 LGI2 ADAM28 TRIM55 APOB SSX1 CACNA1I ATRX GZMB TP53 MPP7 DCLK2 ACTL10 GAREM1 NCOA2 PRDM1 GRIPAP1 KSR2 EGFL8 GABRQ JAKMIP3 RPS12 CNTNAP5 FOXP2 DNAAF1 SLC25A34 SIPA1L1 SLC37A3 ALG1 ERCC1 ADAMTS8 GABRA4 ACE NDRG1 PIK3CA FOXP3 PLCB1 SLC18A1 HSD11B1 SERPING1 XK CDCP1 CCDC33 GAS2L1 MT1HL1 PTEN HNF4A GRAMD2A NLRX1 NEU2 DNAH1 CHL1 CROCC F5 SEC63 PACS1 LPCAT4 RNASE4 IL3RA PTPN14 RERG ZNF91 CHRND NF1 NLRP12 ADISSP ECE2 GRIN3B IDH1 DNAH5 MUC17 CNTNAP2 AQP7 SPATA31A1 DGAT1 DPYSL5 MYO1B ZNF407 PDCL2 ELMO3 PEX5 RPL36A NKIRAS1 LTBP2 PIK3R2 ZFHX4 PALLD PLD1 TRPV4 PAK6 IL12RB2 TRPV6 ZNRF1 SEMA3C SLC38A1 BBX SOHLH1 MROH2B NLRP3 ZBTB21 M1AP TMEM132D SLIT2 EBF3 TM7SF3 RADIL SLC25A6 ABCB5 CFTR RYR2 AHR MBD1 INSC SPTBN5 LRP12 COBL NIM1K ABCC5 PCDH11Y INTS5 IRAK3 FAM187B LRFN2 MLH3 PIK3R1 SERPINB5 NUP214 CHRNA10 PIRT MAGEA8 ZNF439 COL14A1 KLRG1 FZD1 SYNDIG1 CDH15 LENG8 WDR27 DDX60 PCED1B HTR1D SPTBN1 DAPK1 ARHGAP42 RUFY4 PDE1A FAT2 AWAT1 CNOT1 TRIP10 DNAAF11 DLG1 SLURP1 OR5L1 FECH FCER1A RGPD3 P2RY10 ADAMTS3 KCNG1 ZNF45 DIP2B CLPTM1 APPL2 ZFP69 GRM4 NUP210 PDGFRA PABPC1L DIMT1 ULK4 SGSH KCNK13 STON2 ACIN1 TRHDE ZNF525 LIPE RCBTB2 SLITRK6 ADRM1 KCNK16 ATCAY TULP1 FEZ2 TOMM70 NAP1L1 C1orf141 GNAT3 SERPINC1 CLIC4 FAM181A DNAH9 CYTH4 FLG SLC39A4 SHC4 HMCN1 RHBDL1 RAB28 ACSL3 VPS13A EVPL PRSS36 NELL1 PYGM OR1J1 PKHD1 DNAJB4 KIF5A ATP11A RMP64 PKHD1L1 FOXA1 TAS2R13 NFIX LOXL1 SYP IL18RAP POTEF LENEP DNAJC16 FCGBP KIF16B SMIM21 BRD4 LRRC28 DNAH8 CADPS2 SERPINA12 EGFR UNC79 PHACTR4 BCR SGO2 SGMS2 UTS2R PTPRT ABCB7 PCLO PRDM7 MMRN1 USH2A CCDC185 EVA1A IL36A UGGT1 MKRN3 OR6C6 AKAP11 GPR83 SPTA1 SLC12A5 NTNG2 RPSA2 TMEM268 SLCO5A1 IRX1 CDH4 SNAI2 PLD4 RGL3 MYH8 SEC16A COL4A1 PADI6 CAVIN2 TARS1 TAF1 SACK1G SPACA1 SNX30 MXRA5 GATA4 ZNF142 BICC1 OR2W3 PSG7 HPD KCNS3 ANPEP BTBD9 TTC29 TEKTL1 FXN TMPRSS6 WDR90 PAPPA TIMD4 EP300 AGMAT SGK1 MCMBP FREM2 ATP2B3 MEFV RPGRIP1 NRK ZDHHC4 ACTR8 AGXT2 ZNF81 SLC9C2 KIRREL2 AQP12B PITX2 H3C7 KIAA1210 SMURF1 TMC4 KEL HAT1 CNTNAP3 LRBA GBP3 OR11H4 MFAP3L GRM6 FGFR1 AR SETD1A NAPG ABCB4 SEC23B ZKSCAN5 PCDHGB3 IFT80 SLC12A4 TDRD6 MYH6 DDX53 THSD4 CYP8B1 CNTN6 ERVW-1 RASEF IGSF1 ITGB2 MORC1 ITGA11 VEPH1 TAX1BP3 MAP3K1 CRACDL PCDH9 LRRC31 ZNF419 N4BP2 OR10J1 POLR3D WFDC10A JCAD POPDC1 NR0B2 CRY1 GPR148 NR1H4 SFRP5 UBE3C NONO TNFRSF11A CNGA4 ZNF552 DEPTOR LHFPL2 MPG CRLF2 SPEF2 OSBP2 BARX2 SLC17A7 TSHZ2 SLC7A13 FILIP1 CD248 USP6 NCALD OR10H2 FOXJ1 SYT13 CYP4F12 GLB1L RBPJL TLR6 DLEC1 USP29 OR52B2 PAX5 TAS2R9 DSP NIT2 FXYD3 H4C16 SPOCK3 COBLL1 TLR3 RAB3D DAB1 SERPINA11 ELOVL7 PDE4C PTK6 MOG PXDNL SNX11 KCNV1 ABHD14A-ACY1 TMED5 FER1L6 KIDINS220 CYP2E1 P3H2 IGHMBP2 DGKI CD276 TSPEAR ITSN1 ARID2 TENM4 C12orf57 DCHS2 ESRRB PLXND1 ACSM4 HOXB13 MYH4 SULF2 SSTR4 SEPTIN10 CALCR TBXT KHNYN LAMA1 NEB TMIGD2 ASPHD2 RIMS2 DOCK2 PTGER3 OPRL1 UGT2B4 TASL KIF25 NXN PCDH10 GCSH NFX1 MYO5C OIT3 CEP126 TANC2 RNF6 MSH6 ODF2L BCL7A AVIL GANC ZCCHC4 ACO1 BIN2 TMEM214 FGF20 ZIM3 NICN1 KIAA0319 HUWE1 HTR5A CACNA1H PAM CSF2RA PRMT8 KCNK4 GPR101 CD163 IL4R PDGFD PGM5 MYH7B BRPF1 FERD3L OR4Q3 SSR2 OPN5 SLC47A1 TDRD7 NDUFAF6 FCAR DDX17 ATP1A3 FRMD7 RAD23B ELFN2 LYG2 TRIM43 RYR3 RRAGA NDUFS2 FOXN1 SEC14L3 PRR12 EGFL6 OR6K2 NKAP NRCAM ZCWPW1 CLCN1 KCNK5 ENO3 KCNH5 FAM234B ACOXL CYP4F3 PES1 SLCO4A1 KRTAP12-4 PSD3 SYT2 PSMC3 RIF1 RELN PITPNA WWC2 CFAP45 BAD USP49 OGG1 PTPRM GRIN2B PIAS4 OR52J3 TNR AMBRA1 ZNF688 LARGE2 OOEP FOXL1 ALPK3 SLC6A20 PGAP4 PANK1 CARMIL2 CFAP100 CDKL5 MT1A ACTRT2 PKD2L2 SDK1 SLC22A9 ITPRID1 ANKRD36C ZNF646 MTUS2 ARFGEF1 SCN4A PKN1 SMTNL1 COL6A3 SERPINE1 WFS1 SBSN OTUD6A PPP2R3A TTC22 AHNAK2 MYH1 SYDE2 ARRDC4 LBX1 ENPP2 PTK2B SEMA4F SPATA32 SETBP1 TTN GARIN1B HAO1 GPLD1 PREX1 DNAJA4 TREML1 KCTD9 APLNR ZNF335 OS9 KSR1 ADCY8 SLC12A7 IFNE HIPK2 RPS6KA3 FLT4 RNF213 TEX15 ANGEL2 PLXDC2 PFKFB1 ADGRG6 DOCK1 CDC42EP3 HRNR KCNQ1 PCDH18 POTEB3 FFAR1 NLRP9 ARHGAP32 GABRA5 SNX1 CDC20B MYO1D CYP2A13 ARHGEF10 MUC16 TLR7 COL12A1 KRT9 KRTAP13-2 PGLYRP4 CCDC146 TAF2 PPBP DOCK7 SIGLEC5 PEX11A HYCC1 ENTR1 LRP2 SLC37A4 CCL19 ZXDA CIITA ANO7 EPHA6 UGT1A6 ADAM2 MAP1B ANKRD26 IGSF5 PARN PNPLA6 FGFR4 TYRO3 PHOX2B

Column: Table6.xlsx-Sheet1-Unnamed_6
Caption: Click here for additional data file
Genes (69): MLH3 IDH2 SMAD3 FGFR3 ROS1 AKT1 FLT1 RB1 ATR NF1 EP300 MAPK1 WT1 SMAD4 IDH1 MTOR KIT CREBBP PDGFRA ARID5B ATM JAK3 ERBB4 BCR BCL2 NTRK3 TET2 MEN1 NRAS ERBB2 PTPRD GNRHR APC CDK4 PTEN MET FGFR4 BCL6 TP53 FLT3 SETD2 PDGFRB SRSF2 ABL1 MPL HRAS KIF1B BRAF CDKN2A SLC4A1 DDR1 EGFR U2AF1 TSC2 ALK KRAS ESR1 CHD4 FLT4 FOXL2 PIK3CA SMC1A EZH2 RUNX1T1 RET NOTCH1 EWSR1 TBX3 MYC

Column: fgene-13-1118183.nxml--Var
Caption: 2011 program in Gatk in tumor sample from the 2017 NCCL-EQA external quality assessment (**Table 5**)  The results of DeteX and HaplotypeCaller to detect variants in tumor sample from the 2017 NCCL-EQAKIF1BMTORMPLNRASALKIDH1ERBB4MLH1CTNNB1SETD2ATRPIK3CABCL6FGFR3PDGFRAGNRHRTET2APCPDGFRBFGFR4FLT4DDR1ROS1EGFRMETBRAFRUNX1T1MYCJAK2PTPRDCDKN2AABL1NOTCH1RETARID5BPTENFGFR2WT1MEN1ATMCHD4KRASCDK4TBX3FLT3FLT1RB1MLH3AKT1SMAD3TSC2CREBBPTP53NF1SLC4A1SMAD4BCL2JAK3MAPK1BCREWSR1NF2EP300SMC1A
Genes (21): KRAS BRAF PDGFRA WT1 TP53 IDH1 FGFR2 JAK2 FLT3 MLH1 PTEN MEN1 ALK EGFR ASXL1 CTNNB1 PIK3CA ATM NF2 TET2 APC
